Source: Rummagene, which extracts columns of genes from supplementary tables. Genes are given as human symbols even where the study used another organism, and not in the table's order.

Genes (8): B2M, HERC6, IFI27, IFI44, IFIT3, IL7, NCOA7, OASL
Column: 41467_2026_77552_MOESM1_ESM.pdf-8-OAS1_0_75

Genes (6): IFI44, IFITM3, IL15, IL7, PTGS2, VCAM1
Column: 41467_2026_77552_MOESM1_ESM.pdf-8-FAS

Genes (77): ABCC3, ADGRV1, ADORA2B, ALB, ALDH2, ANO5, APOB, ARHGEF26, ATP1B1, C2orf72, CACNA1H, CAMK1D, CECR2, CES3, CHST9, CNTNAP2, CYP27A1, CYP2E1, CYP4F11, CYP4F22, EMP2, ETV4, F2RL1, F5, FAM177B, FBN2, FIGN, FOSL1, GABRP, GLDC, GPR37, GSDME, HEPHL1, HGD, HMGA2, HSD17B6, HSPB8, ID2, ILDR2, ITGAL, ITIH2, KCND3, KCNH2, KCNJ3, KCNN3, KCNQ5, KIAA0319, KIZ, LAMC2, MATN3, MZB1, NFASC, NPR3, NPTXR, NXPH3, OSBPL6, PPM1L, PRLR, PRODH, RAPGEFL1, RDH16, RETREG1, RP1, SATB1, SCN3A, SEMA6A, SERPINA1, SERPINA5, SLC26A7, SLC9B2, SLIT2, SMOC1, TMEM150C, TNC, TRIM36, ZNF703, ZSWIM5
Column: 41467_2026_77552_MOESM4_ESM.xlsx-2a-Supplementary_Data_2_Differential_Expression_and_GSEA_Results_Bulk_RNAseq

Genes (267): A1CF, ABAT, ABCB1, ABCC11, ABCC8, ABCG5, ACADSB, ACSL4, ACSL6, ADA, ADH1B, AFF3, AGMO, AGR2, AIM2, AKR7A3, AKR7L, ALB, ALDOB, AMBP, AMN, ANKS1B, AOX1, APLP1, APOB, AR, ARHGAP32, ARSL, ART4, ATF7IP2, ATP2A3, ATP2B1, AZGP1, BAIAP2L2, BCAS1, BICDL1, BMP4, BRCA2, BRSK2, BSG, C2orf72, C3, C4A, C4B, C4BPB, C9orf152, CA12, CACNA1H, CAPN8, CASZ1, CATSPERB, CAV1, CBX4, CDH19, CEACAM1, CEACAM6, CELSR3, CHN2, CHPT1, CHST9, CLDN2, CLSTN2, CMTM7, CNTN4, COL9A2, COLEC11, CP, CPA3, CPB2, CPLX1, CPS1, CXXC4, CYP2A6, CYP2E1, CYP3A4, CYP3A5, CYP3A7, CYP4F11, CYP4F12, CYP4X1, DAB1, DDX52, DEGS2, DHCR24, DNAJC22, DNASE1L3, EEIG1, EFCC1, EFHD1, ELAPOR1, EMC6, EMP2, ENTPD8, ERBB4, ESR1, ETV4, ETV5, EVA1A, F5, F7, FAM184A, FBP1, FBXL22, FGFR4, FJX1, FMNL2, FMO3, FOSL1, FOXA1, FRAT1, GATM, GDF6, GLDC, GNAO1, GNMT, GPR37, GPX2, GREB1L, GRPR, H2AC4, H3C6, HACD1, HDAC4, HEPHL1, HGD, HMGA2, HNF4G, HP, HPD, HPX, HSD11B1, HSD17B6, HSH2D, IGSF9B, IL1B, ILDR2, INHBB, ITIH2, ITIH3, IVNS1ABP, KCND3, KCNH2, KCNK15, KCNMB4, KCNN3, KIF12, KIZ, KLHL25, LCN2, LDLRAD4, LMNTD2, LRAT, LRATD1, LURAP1L, MAOB, MAST4, MATN3, ME2, MGP, MLPH, MMP7, MS4A2, MUC5B, MYL6B, MYRF, MYRIP, MZB1, NDUFC2, NEBL, NFASC, NFIA, NHERF1, NPC2, NPR3, NUGGC, NUPR1, ONECUT2, OR2I1, OVGP1, PCDHAC2, PDZK1IP1, PER2, PEX11A, PIPOX, PKIB, PMFBP1, PNP, PON3, PRDM16, PRELP, PRG4, PRLR, RAB11FIP1, RAB17, RAB30, RAB37, RBP4, RBPMS, RDH16, RELN, RERG, RND1, RNF152, RTN4RL2, S100P, SCUBE1, SELENBP1, SERPINA1, SERPINA5, SERPINF2, SHANK2, SHC2, SIDT1, SIGLEC8, SLC11A1, SLC1A2, SLC20A1, SLC27A2, SLC2A10, SLC38A11, SLC39A5, SLC44A4, SLC6A1, SLC7A6, SLIT2, SMIM14, SMIM22, SPATA6L, SPDEF, SPR, SPTB, ST3GAL1, ST8SIA6, STAB2, SYBU, SYCP2, SYCP3, SYTL2, SYTL5, TAT, TBX3, TENM3, TEX10, TF, TFF3, TFR2, TKFC, TLCD4, TMEM132E, TMEM176A, TMEM176B, TMPRSS6, TNC, TSPYL6, TTC36, TTC39A, TTC6, TTC9, UNC5CL, VEGFC, VIL1, VIPR1, VTN, ZG16B, ZNF552, ZNF703, ZSWIM5
Column: 41467_2026_77552_MOESM4_ESM.xlsx-2b-Supplementary_Data_2_Differential_Expression_and_GSEA_Results_Bulk_RNAseq

Genes (9): CCL13, CCL17, CCL18, CCL19, CCL2, CCL20, CCL22, CCL23, CCL25
Column: 41467_2026_77552_MOESM5_ESM.xlsx-Sheet1-Unnamed_1

Genes (59): AR, AXL, B2M, BDNF, C3, CCL13, CCL17, CCL2, CCL23, CCL25, CCL5, CCL8, CD27, CD40, CD40LG, CHI3L1, CRP, CXCL10, CXCL5, CXCL9, DKK1, EGF, EGFR, EPO, FAS, GC, HBEGF, HGF, ICAM1, IFNG, IL10, IL17A, IL18, IL1RN, IL22, IL3, IL5, IL6, IL7, KITLG, LOC102723407, MIF, MMP2, MMP3, MMP7, MMP9, MPO, S100A12, SERPINA1, SERPINA7, SERPINE1, TIMP1, TIMP3, TNF, TNFRSF10C, TNFRSF11B, TNFRSF1B, TNFSF13B, VEGFA
Column: 41467_2026_77552_MOESM8_ESM.xlsx-Fig_4c_NR-Unnamed_9; 41467_2026_77552_MOESM8_ESM.xlsx-Fig_4c_R-Unnamed_9; 41467_2026_77552_MOESM8_ESM.xlsx-SFig_11-Unnamed_9

Paper: PMC13720124
